Gene lists read by software from the paper's tables and supplementary files (Rummagene). Names were converted to human gene symbols, whatever the organism studied; row order is not kept.

Genes (6): IL17A IL4 IL10 IL6 IL2 TNF
Column: ijms-22-08134.nxml--Cytokine
Caption: in the peritoneal fluid of control women and patients with endometriosis are shown in **Table 1**  Immunoregulatory cytokine concentrations in peritoneal fluid from patients with endometriosis and control womenIL-2IFN-γIL-17ATNFIL-4IL-10IL-6

Paper: PMC8347337
